Gene lists read by software from the paper's tables and supplementary files (Rummagene). Names were converted to human gene symbols, whatever the organism studied; row order is not kept.

Genes (5): HADH AQP11 RAB15 FBL CCDC34
Column: Supplementaryfile1.docx-1-Gene

Paper: PMC12827789
